Paper: PMC12192009
Gene lists read by software from the paper's tables and supplementary files (Rummagene). Names were converted to human gene symbols, whatever the organism studied; row order is not kept.

Column: epigenomes-09-00021.nxml-Table_1-Gene_or_Protein
Genes (5): ARID1A, DDX41, EWSR1, RBM15, SETX
